Gene lists read by software from the paper's tables and supplementary files (Rummagene). Names were converted to human gene symbols, whatever the organism studied; row order is not kept.

Genes (10): MT-ATP6 MT-ATP8 MT-ND1 MT-ND4L MT-ND4 MT-ND5 MT-CYB MT-CO1 MT-ND3 MT-ND2
Column: 41598_2020_Article_67519.nxml--Regions
Caption: mtDNA genome as an example, the numbers of variants were determined to be 6, 5**3**  Results with p values below 0.0000001 in the comparison of the mtDNA genome between Sherpas and HA-TajiksvariantND1ND2COX1ATP8ATP6ND3ND4LND4ND5CYTB

Paper: PMC7324373
